Gene lists read by software from the paper's tables and supplementary files (Rummagene). Names were converted to human gene symbols, whatever the organism studied; row order is not kept.

Genes (8): HLA-DPA1, HLA-DQB1, HLA-DQA1, HLA-A, HLA-B, HLA-C, HLA-DPB1, HLA-DRB1
Column: fimmu-15-1349030.nxml-Table_2-Locus

Genes (9): HLA-DPB1, HLA-C, HLA-DRA, HLA-DQB1, HLA-A, HLA-DRB1, HLA-DQA1, HLA-DPA1, HLA-B
Column: Table_2.xlsx-Sheet1-Unnamed_1

Paper: PMC10999589
